Paper: PMC13731288
Source: Rummagene, which extracts columns of genes from supplementary tables. Genes are given as human symbols even where the study used another organism, and not in the table's order.

Column: v1.xml-Table_3-Item
Genes (6): CDK5 KATNB1 LAMB1 NDE1 PAFAH1B1 TUBA1A
